Paper: PMC10265985 (part 14 of 28)
Gene lists read by software from the paper's tables and supplementary files (Rummagene). Names were converted to human gene symbols, whatever the organism studied; row order is not kept.

Column: pnas.2300052120.sd02.xlsx-OLI-GeneId
Caption: Dataset S02 (XLSX)  Click here for additional data file
Genes (1462): GABRG3, GRIA2, KALRN, SLC1A2, PUM3, MAP2, SCN2A, GRID1, KCTD8, ATG13, COL11A1, RASSF4, MATN2, TTYH2, HECW2, ATRNL1, KIRREL3, PRICKLE2, TRAK1, KIAA1328, KCNMB4, PRKX, RASGRF2, MAN2A1, TNKS, ALDH3A2, ANLN, GOLIM4, CPE, BPTF, KCNJ3, NRG3, SRCIN1, NTRK2, ZNF280D, SFSWAP, CASK, ZKSCAN1, BCL2L1, BMPR1A, CPNE2, DEPTOR, PRPF38B, CRLF3, AGL, SHISA6, ARHGAP31, TUT4, SETBP1, SLC35D4, ATXN1, CA2, ARAP2, MAGI3, ACAP2, DLG1, QKI, SPIRE1, AKAP9, CRTC3, SLC5A11, EEIG1, GABRB1, SUN2, SNX6, ZNF37A, EXOC6, ATP2A2, SMURF2, MTUS2, FGF14, GRIK4, NPAS3, FTL, NEK3, ZNF365, RNMT, GRAMD2B, STON2, JAM3, MMP16, PPM1H, CCDC88A, NFIA, MYT1L, FAM107B, NADSYN1, TMEM144, PPFIBP2, ABI2, SATB2, KCNT2, FRMD4A, LRRC63, BMPR1B, DOCK10, ATP1A2, CLK1, ROBO2, HTRA1, SPARCL1, MYLIP, RCAN2, HS3ST4, QDPR, FNIP2, ENDOD1, ZNF652, HSP90AA1, MOB3B, MYO9B, MAP7, PRKG1, STK3, LANCL1, LRP4, NINJ2, HSPA2, LIPA, NDE1, STK33, LGI1, IQCJ-SCHIP1, ITSN2, USP48, UTRN, CEP97, PTPRO, PPP1R9A, PDE4D, ARHGEF37, FOXP1, CDH9, TAOK3, ANO4, TTLL7, ASTN1, ANK2, TTL, SEMA4D, GALNT6, SLC2A13, THOC2, PTPRN2, LHFPL6, PLXNA4, EFHD1, ATP11A, GJA1, CPOX, ERMN, TLK1, CPQ, MYO10, INPP5A, CHST11, NIPSNAP2, APC, APP, INSYN2B, AMOTL2, ERBIN, ACTN4, CERCAM, B3GAT1, LAMA2, SORBS1, FER, RBFOX1, SLC44A1, SBF2, PIK3R1, APBB2, NEMF, SYTL2, PLA2G4C, UQCRC2, CSNK1E, CCNL1, CDK19, TTC28, PPP1R21, LPAR1, NETO1, CALD1, PTPRK, SERPINE2, CNTN1, ENOSF1, BOD1L1, NKAIN1, GLI3, RYR3, ARHGEF4, ZRANB3, DCC, TGOLN2, MAL, MAPK4, STXBP5L, TRIM59, ELL2, SLC25A48, SLC6A1, MTMR3, AK5, CPPED1, STXBP3, NCOA7, ITPK1, ARID4B, SLC22A15, SLC6A8, GAB2, CPM, DOCK9, LINGO2, SLC38A9, DNAJB2, SRRM1, CDH10, ZDHHC20, RBL2, BMPR2, ZIC1, ZMYND8, DOCK5, PHC3, ITGB8, CPEB1, FBN1, ITGAV, PALM2AKAP2, DICER1, EVI2A, ARHGEF2, PTP4A2, CORO2B, PIGN, UGT8, SLC11A2, LRP1B, SPOCK1, PAXBP1, UST, ANKIB1, NALCN, SLC7A11, TMEM98, MTMR7, NTNG1, GOLGA8B, MEIS1, FUT9, HIVEP3, FRMD4B, SLC12A2, AHCYL2, NXPE3, TSPAN5, ZDHHC9, U2SURP, KATNIP, DYNC1LI2, JARID2, ABHD2, CLIP2, CCK, DLG2, RIF1, GPC5, HSD17B12, OXR1, ETV6, CREB5, ITSN1, TENM2, KCNIP1, CYTH1, HS2ST1, AQP4, USP24, APOE, ERCC6L2, FRY, SPNS2, DUSP10, GRM7, PTMA, GLIS3, ZNF827, RAPGEF4, LRRC3B, COLGALT2, PRKCE, RBPJ, DDAH1, KCNB2, PROX1, REEP3, ZC3H6, SGK1, ADCY2, ABR, TF, KCNH1, PRKCZ, KLHL2, ELAVL3, SCARB2, TNS1, PLCH1, EVI5L, INPP4B, RNF144A, TSGA10, CYRIA, THSD7A, ACTG1, VPS13A, NLGN4Y, MGAT4C, CECR2, FAM171B, ACYP2, NPTN, SESTD1, TAOK1, SVIP, ABLIM1, STARD9, RALGAPA1, HACD2, IGSF11, SCMH1, TYRO3, GPD2, PHLDB1, FAM133B, FHOD3, SLC48A1, CACNA1C, GRIK2, CHADL, MCF2L2, LRRC7, ST6GALNAC5, SHTN1, DDX46, CUEDC1, TMEM108, GABRB2, CAMK2G, PTPDC1, SLC31A2, PLLP, ASTN2, POLR2F, ELOVL7, PCM1, VPS35L, ACSL1, RAB3C, SMURF1, GLUL, USP32, CNTN2, PLCG2, RERG, LRFN5, UBE2R2, SORBS2, ENO4, AP3B1, P2RX7, MET, MAP1B, ESRRG, NTRK3, BNIP3L, ZNF704, KMT2E, RETREG1, RNF13, GPR137C, SLCO3A1, LSS, ITPRID2, RALGDS, SYT9, HDAC9, ELAPOR2, MCC, SYNJ2, CACHD1, RASSF8, TMEM165, ABCA2, COL4A5, AKAP13, SGCD, PREX1, CCDC82, RGS7, ADAM19, FYN, IL6ST, MTMR2, FOXN3, KNOP1, ARHGAP12, ARFGEF3, CTDSPL, SOX8, BASP1, PCDH11X, KCNIP4, CYP27A1, PDE4B, PLPP3, ARHGAP24, MACROD2, NFASC, KCND2, CKB, DYNLRB1, LRRN1, TULP4, PAMR1, NLGN4X, KLF9, STOX2, ITCH, AKAP7, GPM6B, INF2, FAM222A, PPIG, FAM184A, CEP85L, PTPN11, CLASP2, CDH4, ANKDD1A, MAP1A, RFX3, CEP85, ERBB3, PDE3B, UBE2E2, LARGE1, KDM6A, FGF12, EMC2, ST6GALNAC3, REPS1, FANCL, SORL1, SAT1, ASAP1, PACS2, SCD, ENPP2, DGKG, LIPE, KCNJ2, ATL1, FAM53B, ARHGAP23, PCGF5, CCSER1, ADGRL2, WDR20, TP53TG5, MON2, PNN, LUC7L3, VAMP2, PCLO, KLHL4, KCNQ3, INTU, GLUD1, ZNF638, EXT1, SYN2, TNIK, MYO1D, RAP1A, AGPAT4, CCP110, GPR37, NCOA1, PRKCA, PRKN, DCLK2, UTY, ME1, KIAA0586, NCOR1, CLDN11, RFX4, PHACTR1, UNC5C, TMCC3, NKTR, PRR14L, TMEM64, USP54, SPRED2, STK39, PRP4K, CHL1, SLC4A10, OTUD7A, FGFR2, ITPR2, STRBP, TMTC2, MAPK14, DIP2C, ADD1, PITPNC1, AHCYL1, PDE7B, USP47, OSBPL6, INSR, ADGRV1, NALF1, ZZZ3, BORCS5, CCDC59, NHSL1, CDK18, CXCL14, SRSF11, CDC14B, CMIP, TRPM3, NECAB1, SYNE1, HIPK2, LAMP2, MAPK8IP1, IQCK, RIN2, COL5A3, TMEM230, SORCS3, CYP7B1, ARHGAP1, GXYLT2, CSMD1, ZBTB38, PCDH7, AMD1, C1orf198, SGMS1, PCDH11Y, PLEKHG3, ACSL6, NCALD, SSBP3, SLC1A3, MED12L, DPP10, RTKN, PARD3, DYNC1I2, DNM2, TECPR2, PLCL2, SELENOP, TMEM123, SORCS1, MERTK, MTUS1, SNCA, SIK3, MCTP1, CACNA1D, TMEM87A, DTNA, FAT3, ZC3H13, FARP1, LRRC1, SNX19, RNF150, ALCAM, ATP11B, EXOC6B, NSD3, CACNA2D1, PHACTR3, KIF5C, ANKRD18A, TAF1, TJP1, MEF2C, RAP1GDS1, MAPT, ZNF536, PRKD1, PALS1, PPM1B, FA2H, TMEM132C, PPP4R2, QTMAN, NCBP3, TENM3, DOCK1, EEPD1, XYLT1, DPYD, MTCL2, NKX6-2, PDE8A, ZBTB44, ASPA, ITGA2, GALNT13, NEO1, STRN, LDLRAD3, CDH2, TRIP11, NTM, PDE1A, ETV5, TSC22D2, RFC1, SLTM, FAXDC2, RANBP17, SCN1A, ACER3, CEP290, FAF1, NEGR1, ANKRD28, BMP2K, CAMK1D, LRRC8B, ALDH1A1, TMEM132D, PRRC2C, PLEKHB1, KCTD7, TAFA1, LARP6, BCAS3, IKZF2, KIAA1755, RAB31, AGAP1, GRIN2A, GREM1, ATM, SLC35D2, MPPED2, SNX29, JUND, ADAMTS17, SESN3, FAM177A1, FOXN2, C9orf85, NPC1, DNAJC6, PDLIM5, RIMS2, BRINP1, FAM114A1, DAPK1, RSRC1, NDFIP2, XKR6, SAMD4B, TRPS1, DST, GOLGA7, OPALIN, PMP22, MEGF10, CNDP1, ZNF644, CCDC50, KIF6, HCN1, HS6ST3, GAS7, PTPRT, SLC8A1, GNA14, LDB3, SIK2, WNK1, ZNF804A, CTNNA3, THRB, CADM1, LUZP2, MAGEC3, CNTNAP2, THOC1, PACS1, KCNH8, HACD3, TNRC18, SLC24A3, MXI1, MYO18A, MLH3, RPS6KA2, LRIG1, PHIP, CWF19L2, ZNF146, ATP10B, NELL1, KCTD3, PRUNE2, NAV2, PTPRD, CCDC122, MAPRE2, RBFOX2, AUH, CNTNAP4, ZNF98, RYBP, KIF26B, LRRTM4, SLCO1C1, CLIP4, CDK14, VMP1, PICALM, TLE4, DIXDC1, KLF13, ZNF521, OTUD7B, MAPK10, FAM13C, HBS1L, AIDA, SDK1, GPM6A, FLRT2, OSBPL1A, SLC22A23, WDR17, SPTLC2, GOLGA4, KAZN, TSPAN3, TENM4, SEC14L5, PPP1R12B, FAT4, KIAA0232, CREG2, ANKRD36, PHACTR4, CEP350, OSBP2, LMF1, AGTPBP1, TRIM2, PPP2R3A, GNPTAB, AFDN, MYO1E, GRM3, PBX1, CNTRL, MDM4, CPEB4, MDN1, ANAPC5, VGLL4, CNP, CA10, BRINP3, SLC38A2, GABBR1, SIRT2, ADAM10, FAM13B, ELP4, AMPD3, GPBP1, FSTL5, TPPP, EGFR, MTURN, SNX9, ADGRL3, ABI1, TCF12, ZNF493, ST6GAL1, SPOCK3, RGS12, NCOA6, SAMD12, SRGAP3, FBXL5, PCSK5, CSMD3, HNRNPDL, NAPEPLD, CDK17, NRXN1, LRP2, SHROOM3, C1orf21, ZC3H11A, DENND1A, HIVEP1, RGCC, ATP13A4, ADAMTS18, ANKRD36C, DNM3, TMEM178B, GPR158, EMC10, TFEB, ABHD6, EVA1C, MGLL, MTSS1, LRRFIP2, CDK5RAP2, SCAPER, SLK, CREBRF, PARD3B, RASAL1, ANTXR1, RGS20, YWHAQ, BEST1, PAK3, CDH18, PTPN13, SCG3, CACNB2, PEX5L, TRIM9, ZFYVE16, PPIP5K2, PON2, PAK2, PSME4, ENPP4, ZFHX3, CYFIP2, PPP1R14A, SVEP1, YPEL2, AFMID, NIPBL, TBC1D2, TAB2, SEMA3B, BOK, TMEM63A, ARHGEF7, TPD52L1, RORA, GCA, CNTNAP5, NRCAM, CARMIL1, RTTN, GLTP, SPEN, SH3TC2, NUMA1, HYCC1, LGR5, IWS1, FAM228B, PAG1, DSCAML1, DIP2B, GRIN2B, FOLH1, ATP1B2, ST7, ATG4C, CFL2, EPS8, ZNF451, PLEKHH2, PKP4, SEPTIN8, LHFPL3, GALNT11, SFMBT2, CHST3, RNF130, OSBPL9, PLEKHH1, PLXNA2, CDH12, TSC22D3, FCHO1, BBS9, BIN1, AFF4, RBBP6, PIGU, CNKSR3, KAT6B, BICC1, WASF3, ARHGAP5, GALNT17, HDAC11, PCDH15, CLDND1, ARNT2, TMEM132B, CPB1, LRP1, GPC6, STAT2, ADSS2, NSMCE2, INVS, EFR3B, CNTN4, NLK, PKD2, KLHL32, SH3BP4, DYSF, SEMA6D, BAALC, MDGA2, TBC1D12, SLC4A4, LRRFIP1, TUBA1A, STMN4, XKR4, KCND3, BICD1, ATP2C1, ATAD1, EML6, SLC35F1, ATP2B2, ANK3, RASSF2, ZNF708, PLEKHA1, SOBP, PDZRN3, ERBB4, GABRA2, SEZ6L, MBNL2, SH3PXD2A, ZCCHC24, RANBP3L, PIK3C2A, EML2, POLA1, TNR, UNC5B, ATP2B1, DPYSL2, SOX6, SRRM4, GNAQ, MAST4, ECPAS, NCKAP5, SPPL3, ARMH4, DIPK2A, IFT80, L3MBTL4, NIPAL3, FAN1, BTBD3, PLP1, CYLD, ASIC2, FNBP1, TTLL11, SOX5, NBEA, DAPK2, NR3C2, ZNF195, HS3ST5, SOX10, CRYBG3, NOVA1, NFIX, LPP, DSCAM, GLCCI1, PTPRE, ARHGAP26, SYNPR, GLDN, ZNF462, LMTK1, GNG7, MAGI2, MBP, GPRC5B, EIF5B, OPCML, KMT2A, RHOBTB1, GOLGB1, TOB2, CDC42BPB, CLIC4, CTNND2, ENOX2, RDX, MSRA, MVB12B, FBXO32, CHRM3, AOPEP, CEP170, SLF2, ZNF83, MPHOSPH8, CNTN5, GRIA1, N4BP2L2, RICTOR, RAB11FIP4, RGS6, PRR5L, CERS6, CELF2, GAB1, PLD5, LPGAT1, ZNF385D, PID1, CADPS, PTAR1, CD22, SLC24A2, RALGAPA2, ASAP2, PDE7A, ZBTB16, SRPK2, GNAS, PDE3A, SMARCA2, NT5DC1, SH3GL3, USP40, ERMP1, UBE3A, HP1BP3, TXNIP, SPRED1, SNRPN, TRPC4AP, PRRG1, UBE4B, GNAI1, MAP4K4, SLC25A12, OLFM2, IL1RAPL1, FGGY, KCNC2, NCAM1, VWA1, KIAA1549L, MAP3K5, REV3L, PDK4, SH3RF3, GRAMD1B, OPHN1, SEMA5A, CDH19, CSTPP1, UACA, TPCN1, RAB11A, UNC80, SLC44A5, APLP2, WLS, PXK, CD55, UVRAG, RAD50, CAMK4, KIF13B, ARPP21, MOSPD2, MIPEP, PAM, SSH2, EDIL3, KCNMA1, ITM2B, DDX17, SPON1, C21orf91, RUFY2, CDC42BPA, CCDC138, SPTAN1, LGI3, RBMS3, TNRC6C, DOCK7, RUNX1T1, TMEFF2, TCP11L2, ADCY5, DENND5A, ADAM12, JAKMIP2, OSBPL3, TJAP1, FMNL2, SAMHD1, PPP2R2A, GRIP1, MAG, LRMDA, SLAIN1, SLCO1A2, KLF12, DGKB, NFAT5, FAM124A, NKAIN2, RHOU, KIAA0930, PRR18, FRYL, MAST3, ANKRD12, FGD4, GRK3, PCSK6, CDH13, CARNS1, DYNC1I1, ZFPM2, RAD51B, FNDC3B, HECW1, ST8SIA1, NRDC, BBX, CRYL1, ZNRF3, SGCZ, WIPF1, TMC7, CRB1, TARS3, PLAAT3, EPB41L5, DIAPH2, RBM48, UBAC2, SRGAP1, APLP1, NDRG1, DUSP16, NAV3, CABLES1, MFSD6, DAAM2, FMN2, KLHL3, RRBP1, ADIPOR2, TTC7A, AMER2, SLC39A11, TRAPPC10, TUBB4A, DAB1, PADI2, CPEB2, NFIB, ZBTB7A, BAZ1A, TOX, RERE, PDZRN4, CCSAP, PREX2, SPP1, STMN1, PRKACB, ABHD17B, TNRC6A, RORB, FKBP5, MAP4K5, MEIS2, ZBED5, PDE1C, TMCC2, EPHA6, FAR1, STXBP5, MYRF, SEMA3C, PRIMA1, FSCN1, IRAK2, RFTN2, RAPGEF5, NCAM2, SETD2, IFI16, TCF7L2, MEGF9, NFIC, USP31, SMARCA5, PSEN1, PIEZO2, MPDZ, ADAMTSL3, MSI2, ROCK2, MAML2, HHIP, CTNNB1, C12orf76, BCAN, CORO1C, SFXN5, DPP6, FBXL17, SNX30, CBFB, ARHGAP32, DOCK4, RYR2, NECTIN3, TRIO, KIF19, PHLPP1, SNX1, PPFIBP1, MAP3K13, SEMA6A, CLU, MARK1, ACSS2, TAFA2, PTPRG, FGF1, ELF1, ZNF189, LDLRAD4, RILPL1, NKAIN3, LRRC4C, SHISA9, SEPTIN4, CSRNP3, PWWP2A, CACNA1A, DLGAP1, CNOT2, SLC4A8, ELF2, TMTC4, PLCB1, DAAM1, GRM5, ITM2C, GALNT2, PER3, WDPCP, KAT2B, SYT16, SON, RTN4, VRK2, ARHGEF10, BAZ2B, PTN, SEPTIN7, ARHGEF12, COBL, ST18, CDK6, GALNT15, SRRM2, TEAD1, PCNX2, TTYH1, ADARB2, TNS3, RAB40B, GRB10, HERC3, SH3D19, ADCY8, GRIK1, FUT8, PCDH9, NR6A1, SLC13A3, RASAL2, BRINP2, STIM2, SECISBP2L, SRGAP2, EFNA5, GABRB3, RAB30, CRYAB, SLC6A15, ENOX1, MARCKS, CLMN, TESK2, CELF4, AGBL4, GIT1, NOL8, GREB1L, NUAK1, PTBP2, IQGAP1, AMBRA1, CTNNA2, PLPPR1, APOLD1, MOG, PGAP1, SARAF, CHN2, GRID2, MOBP, NUCKS1, ACACB, PTPRZ1, CHPT1, POGZ, ABCA8, ADGRB3, HAPLN2, GPR75-ASB3, KTN1, SMYD3, RASGRP3, RPS6KA5, BRMS1L, SHC3, HID1, PLXDC2, MICAL3, EPHB1, TSPAN15, ZDHHC11B, FRMD5, FTCDNL1, ASPH, ZDHHC11, LMO3, SHROOM4, PDE10A, PHF3, MARCHF1, GALNT18, TRPM6, ARHGEF26, NRG2, CACNA2D3, ZEB1, PLCL1, NXPH1, SPECC1, TSPAN7, PLD1, TACC1, GSN, SV2B, ZNF706, VCAN, SNTG1, ZHX3, NUMB, PPP1R12A, HIP1, RNASE1, LITAF, PTK2, SLC25A13, GPR155, CSGALNACT1, JAKMIP3, TMEM232, MYO5A, RNF220, UNC79, PIK3C2B, PIP4K2A, PELI2, SAMD4A, NOL4, KIAA1217, HPSE2, CHD9, ELMO1, C10orf90, KCTD16, PAQR8, KDM5A, ARID5B, MGA, CST3, ATP8A1, MMD2, TPD52, SORT1, ARHGAP21, BACE1, PPP2R2B, DPYSL5, NEBL, PRKCQ, BCAS1, AKAP6, LSAMP, PPP1R16B, EPS15, ATP6V1A, EZH1, GABBR2, PALLD, ZEB2, LIMCH1, H2AC6, GALNTL6

Column: pnas.2300052120.sd02.xlsx-OLII-GeneId; pnas.2300052120.sd08.xlsx-OL_II-GeneId
Caption: Dataset S02 (XLSX)  Click here for additional data file
Genes (15): KCNE4, SLC6A1, ADAMTS9, CH25H, MICOS10, SLC20A2, ARHGAP10, PDE10A, STC1, CPE, CCDC3, ATP1B3, CCDC144A, SNCAIP, APOLD1

Column: pnas.2300052120.sd02.xlsx-OPC-GeneId
Caption: Dataset S02 (XLSX)  Click here for additional data file
Genes (238): AOPEP, FBLN2, GPC5, NUP42, LRRC8D, PIK3R1, NECTIN3, PTPRO, SGMS1, ZZZ3, SEPTIN7, PHACTR3, GRIA4, SAMHD1, PWWP3A, TSHZ2, CTNNA3, NCALD, EDNRB, STAT1, PARD3, SEMA3E, PAK5, NTN1, C2orf72, ALK, ARMH4, ELMO1, B2M, TMEM14B, SHOC1, GHR, TAFA2, PREX2, VCAN, FOXO1, SLC4A4, BCL6, NEXMIF, PIP4K2A, TENT2, STX16, EEF2K, CTXND1, PRRX1, CLU, MROH9, RAB31, TASOR, SPOCK1, HLA-C, FNIP1, CNTNAP2, SEL1L3, SLC35F3, KLRC3, FGF12, ZSWIM6, TMEM132C, TAFA1, PRKN, SLAIN1, MMD2, SGCZ, HIF3A, DOCK5, UNC13C, ARL4A, MTREX, SEPTIN2, KCNQ3, OPHN1, PLCG2, PTN, MGLL, MT3, CPLANE1, TNNI3K, SPATA6, BRINP1, PTPRT, SHC3, CCNH, TVP23C, RBAK-RBAKDN, SLC24A2, TIAM1, PDZD2, LRMDA, RO60, NELL1, PARD3B, TAOK3, LDLRAD4, JAK1, IGSF9B, ANKHD1, POU6F2, GRAMD2B, FAXDC2, NCKAP5, MRPS28, RBPJ, BCR, CRPPA, NSG2, TNKS, LAMA4, LARGE1, INPP4B, DGKG, SPON1, DIPK1A, NSD2, TMEM196, UBE2W, MFAP3L, TASOR2, PARP9, GPR158, PHYHIPL, SEPTIN8, BMERB1, RBMS3, BABAM2, MTSS2, SEMA6D, MGAT4C, APOE, NRCAM, PCDH15, CA8, GLCCI1, PCNX2, TPST1, GPC6, PRKD1, KCNH5, UGDH, ZBTB16, ADGRV1, BICRAL, MRTFA, INSYN2A, PARP14, PLPP4, HLA-A, AFDN, FKBP5, NKAIN3, STK3, CHRM3, LUC7L2, CLSTN2, MIGA1, CYRIB, MOB3B, LIFR, KCNIP1, GPR75-ASB3, TSPAN7, ASB3, TRPM3, SGK1, VPS35L, BEST3, PCNX1, NSD3, CSPG4, DOP1A, NRXN3, FIP1L1, ADAMTS17, LRRN1, ERBIN, RABGEF1, OSBPL6, MAP4K4, GPNMB, APCDD1, PSD3, CRISPLD2, SMOC1, SLC16A10, SLC60A2, PLEKHH2, ASIC2, PHACTR1, IFI44, TOGARAM1, CERT1, COP1, SLC1A3, KLF12, ITGA8, PCNX4, ASTN2, ARHGEF6, OGA, SFMBT2, TLL1, PCLO, MEGF11, CASK, DNAH11, KAT2B, PRH1, ACTB, MRTFB, CNTN3, SPART, PRICKLE1, COL5A3, TMEFF2, MKLN1, DLGAP1, TUT4, LHFPL6, PDE8B, CDH19, FMNL3, PACC1, RASSF4, SGK3, ZFPM2, ITM2C, UNC5D, ANKRD30BL, SAMTOR, PLAAT1, RELCH, KCNMB2, CACNG4, CCSER1, CHD2, RAPGEF6, TNR, TAFA5

Column: pnas.2300052120.sd02.xlsx-L5_6_I-GeneId; pnas.2300052120.sd14.xlsx-L5_6_I-GeneId; pnas.2300052120.sd08.xlsx-L5_6_I-GeneId
Caption: Dataset S02 (XLSX)  Click here for additional data file
Genes (65): PDZD2, ARSJ, STARD13, ASAP1, OGFRL1, ARPP21, PITPNC1, RORA, DYNC2H1, FBXW7, MAPT, NMNAT2, NT5DC3, SEPTIN7, DKK3, GHR, PDE10A, SGMS1, GRIP1, PHACTR1, CACNA2D3, CALM1, SPARCL1, HOMER1, SPTBN4, IRS2, MAP1B, VWA8, SORT1, INPP4B, DLGAP1, DAPK1, GABRB1, SRRM2, SSBP2, MBNL2, PLCG2, ZNF483, MYH10, FCHO2, RNF130, CLASP2, ABR, BPTF, PLEKHF2, NCOA1, CACNA1B, SYNE1, GOLGA8B, JAZF1, CCPG1, ARL17B, CRACDL, GLS, MNAT1, CADPS2, DGKZ, ADD2, KANSL1, BBS9, DENND4A, HRH2, DGKI, ZBTB16, ASH1L

Column: pnas.2300052120.sd02.xlsx-L5_6_II-GeneId; pnas.2300052120.sd14.xlsx-L5_6_II-GeneId; pnas.2300052120.sd08.xlsx-L5_6_II-GeneId
Caption: Dataset S02 (XLSX)  Click here for additional data file
Genes (32): KCNH7, NSD3, PCNX1, CARMIL1, NELL2, CHN1, GABRB1, FMN1, SPAG16, PLXDC2, CADPS, EPHA7, PTPRJ, CHST11, TMTC1, NAV3, ANKRD30BL, WSB1, MAP1B, PEX5L, GOLGA8B, AFDN, MAP7, IDS, TENT2, CNKSR2, SPHKAP, TNR, GPR137C, CDH18, SATB2, ARL17B

Column: pnas.2300052120.sd02.xlsx-L2_3-4-GeneId; pnas.2300052120.sd14.xlsx-L2_3-4-GeneId; pnas.2300052120.sd08.xlsx-L2_3-4-GeneId
Caption: Dataset S02 (XLSX)  Click here for additional data file
Genes (192): DCLK2, RPL32, BRINP3, SPRED2, MLLT3, VSTM2A, NRG1, PLCL1, RPL41, MYRIP, ZFPM2, RYR3, WSB1, CALM1, KCTD8, ARHGAP32, FGF14, CADPS2, AOPEP, KCNMB2, SLC35F1, PRXL2A, PTPRT, TRHDE, INPP4B, SLC38A11, SPARCL1, ALCAM, FKBP5, RPL37, PDE5A, MRTFA, CLVS2, RPS6KA5, FAT3, GOLGA8B, ACSL3, RPS12, P2RY14, PDE8B, FRYL, SPOCK1, KCNN2, PTPN13, GAB1, RPL38, CARMIL1, MAN1A1, RAPGEF5, ARHGAP26, MAPK10, JAK2, TMEM117, FIGN, SDK1, LUC7L2, EFR3B, CCDC92, MAGI3, RPL17, CACNA1C, GLIS3, SOX5, LSAMP, RPL26, RPS21, REPS2, ETV5, UNC5D, RHOT2, TAFA2, GRIK4, RPL34, SAT2, ZEB1, HOMER1, DIPK2A, TMEM59L, SEPTIN7, RPL10, MARCHF1, SPOCK3, TSHZ1, HSPA12A, ZBTB16, DCC, RPL36A, SEMA3A, SCAPER, NELL1, NEFM, HMGCLL1, MAP1B, CCDC85A, TJP1, TAFA1, CDH22, GALNTL6, RPS27, XKR9, FRMD5, LINC02210-CRHR1, DRC2, POLR2J3, BNIP3L, SH3GL2, REDIC1, CDH13, HNRNPH1, NECAB1, PLEKHA1, MAP1LC3A, FNDC3B, PCDH11Y, CRPPA, KIF13A, TASOR2, PDZRN4, KCNQ3, DOP1A, GRID2, CNTNAP5, CLSTN2, CRLF3, HECW1, PLCG2, THRB, SLC35F3, LRP1B, RPS27A, CIT, RYR2, ARL17B, COL24A1, PDE10A, TASOR, SLC1A2, RORB, SYN3, IGSF8, HHAT, FCHO2, RELCH, FRAS1, TAFA5, PDGFD, TIAM1, RIT2, CKB, NNAT, KHDRBS3, PTPRK, ANKUB1, NIPAL2, TOX, SPRED1, MRTFB, CRACDL, MGAT4C, GABRB2, FMN1, SYT1, TSPAN5, DAPK1, KANSL1, DIPK1A, POU6F2, SEPTIN11, DOK6, CAMTA1, PRKG1, RPL11, RPS25, EFNA5, PARP8, SESN1, CNKSR2, ST6GALNAC5, RSRP1, OXR1, CCDC3, CERT1, KAZN, SORT1, SH3BGRL, STMN2, NEFL, CEP126, NELL2, FAM13A, ZNF804B, ANO2

Column: pnas.2300052120.sd03.xlsx-AstroI-GeneId
Caption: Dataset S03 (XLSX)  Click here for additional data file
Genes (1339): STK17A, IGDCC4, SPATS2L, PLXDC2, CIRBP, HERC2, ACSL3, SIX4, LUC7L, MAOB, BRINP3, KIAA0930, UBR3, TULP2, NPNT, RIGI, HIBCH, SLC24A4, SUN1, METTL2B, PKIA, MFAP3L, PPIP5K2, PPP2R5C, PRMT2, C2CD5, BCL2, STIP1, FSTL5, RDH10, PRELID2, OXR1, CNTNAP3B, PCED1B, SPIDR, CEP192, ASH1L, TMCC1, ZNF24, GRAMD2B, CPM, COLEC12, CHLSN, PPP2CA, ATP9B, CD99, IER5, ACSBG1, BRINP2, NUDT3, MAPT, ITPKC, BAG3, TUT4, FBXO30, TMOD3, DNAJC7, KCTD8, STK3, PIP4K2A, ACTB, HNRNPA2B1, BOC, BABAM2, CCT5, PNRC1, DGLUCY, RUVBL2, FTCDNL1, NAA50, DSEL, RPRD2, DNER, PEAK1, MYORG, FOS, BBOX1, GIPC2, CCT6A, PPA2, NKIRAS2, TACC3, TFRC, YAP1, TMTC1, CHI3L1, TWSG1, COL11A1, CSGALNACT1, ALDH1A1, TMEM135, ZNF827, PGCKA1, EPS15, LRP4, SIK2, FIGN, CREB5, SEL1L3, CRIM1, DPYSL2, NFKBIA, FRMD6, NOP58, WFDC1, IFITM3, SEMA4A, ARID4A, RPS6KA2, MARCHF5, FOSL1, FARP1, SGIP1, WWC1, FGD4, NRXN3, ITGA6, THSD7A, GRIK2, IMMP2L, PI4K2B, KIF16B, C3orf70, CABIN1, FANK1, UBE3D, HDX, FERMT3, MEST, ZBTB16, FAT1, STARD13, EIF1AX, EGR1, PPP2R2B, XAF1, SETD2, ABTB2, ANXA5, ICA1L, SPRY2, ZNF280D, SCARB2, GIGYF2, PARD3, GABARAPL1, CHD6, ULK2, JUND, MED12L, STON2, COPA, WBP2NL, HLCS, UBAP1, TLE4, LRRC3B, PTPRZ1, EXOC4, THOC1, TPP1, KIAA0319L, KCNIP4, CWF19L2, POU2F2, SMARCA2, CEMIP2, NFIB, CNTNAP3, GPN1, DUSP1, SCFD1, MT3, RPTOR, HERC6, TXNIP, DYRK3, ANTXR1, AZIN1, ANKRD37, RBAK-RBAKDN, ATF3, FMR1, WARS1, DYNC2I1, CREM, CPED1, NUDT9, OVCH1, EFNA5, PRKD1, LRRC1, NAV1, HMBOX1, FGF14, DNAJB2, PTPN9, PLEKHA5, P4HA1, CRLS1, TTC7B, TENT4B, CHST11, PPP1R15A, ALMS1, MTERF1, PPM1L, OTUD7A, RBM28, BID, CHORDC1, GFPT2, FBXO32, FLRT2, AKAP13, MT1X, SNRNP70, ANAPC16, RELCH, PAM, SERGEF, OPA1, KANSL1L, LRRTM2, LIFR, AUH, DOCK7, CTDSPL, PSMG4, NR4A2, HMGCLL1, LRBA, PALS1, TPST1, VPS13D, RBKS, SNAP23, VTI1A, EDNRB, PHYHD1, MXD1, DGKB, ZEB2, ASAP3, HS3ST5, MAX, ATP1A2, TAFA1, CRYAB, BTBD9, GPHRB, MAML3, SLC9A9, PWWP3A, MBNL2, ADAM17, MPHOSPH8, KCNMA1, TNKS, CHST9, NEO1, MRPL18, DDR2, BCAS3, DNAJB1, HERC4, SDCCAG8, PRKRIP1, CALM2, KIAA1328, BBS5, PGAP1, FNDC3A, DNAJB6, CLYBL, OAZ1, ZNF254, TBC1D24, MTHFD1L, MARCHF3, SSX2IP, EXOC6B, PKNOX2, STIM1, BMPER, DNAAF9, MIB1, PUM1, NTRK3, FNDC3B, KCNK1, LCOR, HBEGF, GMPR, SLC5A3, ANO6, ZNF10, TRIO, CARMIL1, SMURF2, NKTR, DUSP16, MAP4K5, FAF1, FOXO3, RUNX1T1, SAMTOR, HSPA1L, FBXL14, DENND1B, CPEB2, MYO9A, RGL1, PMP22, SYT17, RCAN1, ATP9A, SMC5, CAPZA1, STPG4, MTCH1, TMED10, CPQ, ACBD6, USP38, TAF15, JAKMIP2, ASCC3, TIPARP, DHRSX, CC2D2A, GRM7, HSPA6, TBCK, HUNK, NKAIN4, AGAP1, WDR7, SDK2, FRMD5, TNS2, UPP2, ACYP2, ST7L, SLC22A15, DENND4C, WWOX, EIF5, BCAR3, ANKRD36C, BCO1, KLF7, PHF3, PELI2, MERTK, WDR41, TEX14, PFKFB3, ARRDC3, PTN, PSAP, ADAMTS9, NEB, ROCK1, AFF3, RYBP, TRPC1, CAST, MRAS, TTLL5, SHISA5, UMAD1, KIAA1755, TMBIM1, TMEM123, VPS8, OSMR, IL17RB, SIK3, JARID2, HNRNPU, MAP4K3, ABHD3, SHISA6, PDE8B, GATAD1, EPN2, ZRANB2, SPTAN1, SAMD4A, DHDH, RBL2, GLS, PDE7A, BARD1, ROCK2, SLC25A26, IFNAR2, HSPB1, ALK, PDZRN3, GAB2, EZR, ANKFN1, ROBO1, SHPRH, GNAL, NTM, NCOA3, RERE, TMEM168, AP4B1, LARGE1, ANO10, SCARA3, C1S, SORBS1, UBE2H, ARID5B, COP1, PPP3R1, SLC4A1AP, MYO10, KCNMB2, BACE2, TNFAIP6, PPP3CA, EFR3A, MBD5, SENP7, DNAJA4, PPFIA1, MARCHF2, CTH, TRAPPC9, CA13, PPP4R2, OLA1, CPT1A, RAB21, FBXO11, RGMA, VCAN, TAOK3, UBE2D3, LONRF3, RYR3, USPL1, STK40, PRKN, PLCB1, SLC35F1, RPAP2, PNLDC1, IPO7, EVA1C, MAP2K5, PHLDA1, SOD2, AKAP10, TLR4, APTX, PIK3R1, RUFY2, TANC1, ELOVL5, RALGPS1, FKBP4, ATP1B2, FADS1, FAM162A, PDE10A, SLC4A4, ATP2C1, TAF4B, EPHB1, ASAP1, RORA, CCN1, ARSJ, HNRNPC, PON2, COMMD10, SCAPER, ERI3, KCND3, RGN, LRRN3, SOD1, HOMER1, NCOR1, TMC4, EPS8, SERPINA3, WDPCP, NPAS3, WDR48, EDA, ARNT2, DTNBP1, CLU, ADCY2, NRP1, TBC1D23, CSNK1A1, RASL12, DENND1A, UBE3C, HSPE1, HGF, GNG12, PIK3R3, PAMR1, CLK1, WDR70, CALD1, ZNF91, APBA1, NUDCD3, NUDT4, CD83, FOSL2, POLG2, TMEM164, CDK5RAP2, CDKL1, IFI44, PM20D2, GPR75-ASB3, INTS10, FOSB, KHDRBS3, HSPA1A, SDCBP, DYM, GNA12, UGGT2, ACSS3, ZNRF3, PAICS, HIPK2, AHSA1, ENAH, DOK5, CCDC91, WSB1, FEM1C, EPB41L1, PDE4D, ZBTB7C, ATR, GRAMD1C, PEA15, CRTC3, KLRD1, KAT6B, AKAP6, ITPK1, HSPA1B, ZNF721, MON2, GNG7, PRDM2, ANKRD36, GALNT16, RNF169, GOLGB1, KAT2B, TSHZ1, ZMYM4, NFIL3, AP5M1, SLC38A2, PPARGC1A, PIH1D1, ENO1, FXR1, PDXDC1, CALM1, TSEN2, LRRTM4, HSPB8, ATP5F1B, NAALADL2, TANK, MLLT10, FAM228B, MYEF2, LRRC23, SLC7A2, SLC35D4, INVS, CMSS1, NCEH1, MTSS2, PDE6D, DPP10, NBPF26, PLCG2, PDE4DIP, SEC14L1, AHCTF1, ZHX3, CFAP96, LGI1, DOCK1, COL21A1, DNAJC6, SLC7A11, MAP4K4, PAPOLA, ALG14, STXBP6, GCNA, SLC18B1, ACSBG2, HS3ST3A1, PTPRM, MED13L, TENT5A, LCA5, BCR, CSRNP1, BIRC3, SGK3, SERPINE2, SRBD1, GRID1, RCOR3, PNPLA8, HES1, CEBPD, CDC14A, OSBPL6, TMEM47, GLI2, MAP3K14, HERC3, GDAP1, NFIC, PIAS1, EPB41L4A, SYAP1, SCMH1, CD59, APOE, ARHGAP31, RASSF10, ITPKB, VPS13A, DIP2C, FAM171B, UBE4B, WLS, PSME4, TTC17, ATP13A3, RABGAP1L, SCFD2, MID1, SH3BGR, SLC44A3, H3-3B, BHLHE40, VIM, PCBP1, EIF1, RICTOR, RFTN1, MAP4, SLC30A9, DNAJA1, LUZP2, MORF4L2, ALCAM, PPP1R12B, PHF10, PTPN22, B3GLCT, KCND2, NAA16, EXOSC10, CACNA2D3, TRPM3, SPATA6, CNKSR2, ZNF248, ABCA1, PIR, BICD1, CEP350, AQP1, HSPA8, MAP2K3, ADAM23, SEMA4B, HDAC8, NUP210L, ZRANB3, MTM1, DMTF1, RHOQ, PPP1R3C, MINK1, ZDHHC2, MSRA, CYB5B, CIP2A, FBXL17, ABCC9, POFUT3, MAFF, CHPT1, ALDH1L1, MED27, NPHP3, TYW1, SMAD2, OGFRL1, MAGI1, SKIC3, RORB, NCOA6, CDYL, CASP7, PCTP, PRICKLE2, NCAM1, CKB, HEPN1, NINL, RHOB, FBXW4, SEPTIN7, SNTB1, RAP1GDS1, SREBF1, LIMCH1, FGFR1, PCLO, SRSF11, TP53, HIPK3, ADAM9, UAP1, PRKAR2B, NR4A1, PNP, SAT1, CSGALNACT2, GPT2, TMEM87B, SPSB1, DGKD, OLFM1, YTHDC1, SESN3, YWHAG, SPAG16, CRYBG3, BCAT2, GEM, LAP3, PEX2, PML, FAS, PSAT1, AGBL4, PRAG1, TECR, RGS2, SNX3, NALCN, IRF2BP2, MRTFB, SYBU, RGS6, RAPGEF2, HSP90AB1, ZCCHC24, PCDH10, LIMK2, RALGAPA1, NFAT5, TBL1X, ATP6V1A, AQP4, HILPDA, EGLN3, NFKB2, CACYBP, PLOD1, TRIM47, MAP3K8, NAMPT, STIM2, USF3, HNRNPDL, CD47, RSU1, CLASP1, HSP90AA1, ZNF407, GNPTAB, PARG, NOCT, ATXN10, WNT5B, ATE1, TRAF3, KDM6B, CAMTA1, RTN4, LATS2, TRIB1, DNAJB4, GABRG1, DOP1A, UBB, HSPA4, DMGDH, LHFPL2, RELB, STAT3, MARCHF6, TRMT11, UBAC2, ETV1, RAD51B, MACF1, NPDC1, OSBPL9, CMIP, DNTTIP2, RND3, TAFA5, KCNQ3, FBXL4, DENND5B, TMOD2, MEIS2, CXCL2, C2orf69, ZNF292, ANGPTL4, DCUN1D4, FN1, CDH11, SLC3A2, LRIG1, SOX4, CLEC16A, HSPD1, ITGB4, DOCK5, ZNF680, ACSL6, NBAS, RAB11A, AP1G1, USP54, FKBP5, IRAK2, PIP5K1A, DPYSL5, CAP2, PPP2CB, AMOTL2, CHD1, ERC1, SBF2, COL5A3, UNC5D, PCDH17, MCU, WDR73, KTN1, SH3BP2, ITGAV, INTU, PDK1, SCRN1, HSPH1, SMS, OSBPL1A, QKI, SLC39A11, HDLBP, TBC1D5, FGFR3, CHCHD3, GADD45B, TDRD3, WIF1, VPS13B, CLIP1, MT1E, MKLN1, SH3RF1, PHKB, CLIP4, ARHGAP39, RBFOX1, ACTR3B, IQCB1, LRCH1, ZNF83, FARS2, RNF13, PRPF38A, PDE3A, GFAP, HMGB1, KLHL25, PAN3, ASPH, ECHDC2, RANGAP1, HIF3A, SMG6, ETNK1, ZFHX4, SLC14A1, TNRC6C, TSPYL4, HGSNAT, NUFIP2, MOB4, CCDC121, VEGFA, MFHAS1, CDKAL1, PCDH19, NUCB1, UBC, RYK, TENM4, RASSF8, DGKG, ERBIN, LEPR, GYG2, APC, RGCC, PMVK, KIF2A, GNAS, IFI44L, SF1, MGA, TSC22D2, SEC24A, CCT4, JUNB, DRC11, SCN11A, PDE7B, GNA14, SMAD1, OAT, SYCP2L, S100A1, PTPA, FGGY, FCHSD2, CACNA1C, EIF4E, LRMDA, SCUBE2, TEAD1, NCOA1, STRIP1, RHPN2, SALL3, CADPS, SLC2A12, MGST1, MAPK4, CRADD, MTMR1, PCSK5, PLSCR1, ACACB, TULP3, SLC7A5, CEBPB, GPSM2, ACTRT3, RASSF4, POU6F2, NRIP1, TRA2B, GRM3, OSBPL3, KITLG, SPRED2, PRNP, ENTREP1, TNS1, ELOVL6, NSD1, LRRFIP2, HERC1, UQCC1, RNF10, YTHDF1, GATM, ST6GALNAC6, ARHGAP5, PPP1R15B, RBFOX2, CDHR3, CRISPLD1, CAMK2D, FAM120A, PCM1, TUBA4A, FADS2, ERCC6L2, PDLIM5, YEATS2, COBL, LIMS1, DPY19L1, MACROD2, IL1RAPL1, ARL8B, RNF19A, NRG2, PHLPP1, SHOC1, NBEAL1, URI1, CPEB4, ADCY8, EEF2K, SUGCT, ST3GAL1, RRAD, LHFPL6, SYT9, PRKCQ, PDE5A, TCEAL9, F3, ITPR1, LUZP1, ZNF345, IRAG1, DNAJC1, IARS1, ZIC1, MAIP1, GASK1A, HSPA4L, ARAP2, C17orf67, CTNNAL1, ARHGEF3, LSMEM1, WASF2, ATP2B2, ZCCHC7, SPIN1, CHL1, CNTN1, NKRF, CST3, NT5C2, ATP2B4, HLA-C, SCG2, TNRC6B, ZNF708, DPYSL3, LDLRAD3, CRY1, PHACTR3, CABLES1, STK33, PPHLN1, KANK1, BICC1, SRGAP1, SLC6A11, EPC2, EMX2, ZNF516, RSRP1, TRIM69, FNBP4, LGI4, FAM168A, JMJD1C, HFM1, RBM33, DENND5A, HSPA5, RPS6KA3, TSPAN5, EEF1A1, MKNK2, GBE1, SARAF, SUCLG2, OSBPL11, PTPRD, LRP1B, GALNT2, ELL2, ZSWIM7, FRMPD2, YWHAQ, ADGRL3, PARN, TANC2, CTXND1, ZNF235, TCP1, XYLT1, ANKDD1A, RAI14, SPIRE1, KCNIP1, SEZ6L, HPSE2, RALGDS, PHYKPL, SLC60A2, ZNF678, RAB30, DNM3, HBP1, IDH1, PLA2G4C, RSRC1, G0S2, P2RY14, GPHN, HIF1A, TYW3, UNC79, MYH9, NKAIN2, PEG10, PRDM16, KANSL1, ARHGEF10, AOPEP, STX8, ACER3, WDR33, HSD17B7, ARID1A, UFSP2, ADAM32, CAMK2B, ANKRD28, ZFAND6, SEPTIN11, MALRD1, CCNH, CA2, DNM1L, ZFAND2A, MTR, TLK2, HAP1, SESN2, CTNNB1, ADAMTS17, CEP128, ZSWIM6, HIVEP3, GALNT10, MRPS6, C2orf72, GABBR1, SORL1, NFKB1, SLC25A12, FTL, SGCZ, SYNM, TEP1, FTO, SNED1, ITSN2, TAPT1, ABI1, NPL, BIRC2, BBS2, USP9Y, ADAM12, C1RL, PLSCR4, GPR155, CDH20, DCAF5, BAIAP2, JUN, BBS9, MYO18A, VWA8, OPHN1, ERCC1, ERRFI1, CEP112, PTCHD1, ANO5, AIG1, MCL1, KAT6A, CD109, ARID4B, FTH1, EPC1, CNN3, HELB, PPP1R9A, APOL6, RNF122, CCSER2, FAM20C, FAM107A, MAP7D2, CALN1, DOCK4, ST13, XRCC5, MYLK, ZHX2, SUMF1, TMPRSS9, TSPYL2, TRIM26, PARP9, MGAT5, SPARCL1, CARS2, IGSF11, PAXBP1, SGMS2, SERPINH1, EFNB2, MAF, RNF111, HIVEP2, EPAS1, PPFIA2, TPD52L1, UST, ITPRID2, PCCA, MAP2, TBC1D1, ARL15, R3HDM1, SHC3, FBXL7, STOX1, ZFAND3, GREB1, HMGN3, TGFBR3, MT1M, ZFP36L1, BCKDHB, TPT1, TRAK1, FOXP1, CPNE8, LARP4, SRRM1, MAST4, RNF43, ANGPT1, SIPA1L2, NSRP1, PLCE1, ZBTB11, METTL15, SMIM20, LAMC1, HSPA9, IFRD1, DIPK1A, SQSTM1, FBXL13, ARL5A, RANBP2, DPH6, PAG1, CCDC138, PRSS23, SPTSSA, LSM6, RIN2, PHF21B, USP3, NUDC, EFR3B, ARB2A, AMER2, NFIA, NR4A3, TTC28, RNF150, DST, PHC3, DEDD2, ZNF331, RBM23, MAN2A1, SPOCK1, PIBF1, PTGES3, LRRC7, KDM3A, CROCC, GPBP1, MRTFA, MBOAT7, ANKRD10, PLOD2, ST7, DOCK9, PARD3B, SELENOW, AKT3, APP, FAM13A, ZNF438, TCIM, ZNF608, SUPT3H, LDLR, ITFG1
